Gene lists read by software from the paper's tables and supplementary files (Rummagene). Names were converted to human gene symbols, whatever the organism studied; row order is not kept.

Genes (1683): DNAJB11, RTF2, MSL3, RRM2, RAB3IP, KAT2B, USP14, ZMYM2, DDX17, OAZ1, GNAS, SHC2, MYL6B, DPAGT1, SEPTIN5, PSMD4, MED13L, DDA1, GTF2F1, GRSF1, EGLN2, AATF, KDM3B, SELENOM, POLR2I, ARID1A, ZC3H11A, PCBP4, BACE1, BBS2, RPRD1A, RPL13, PARP1, HSPD1, RHOF, DNAJC10, DDRGK1, RPS29, FKBP2, MAN2B1, NT5DC2, CRB2, HDAC3, ZNF384, PCIF1, TRPT1, HEPH, OXA1L, COL6A2, COX4I1, MRPL24, VIM, HMGCS1, ADCY6, AP2M1, MAN2A2, ELOB, ARID4B, TAOK2, PLCG1, YBX1, SGSM2, RPL36A, INTS1, TRIM39-RPP21, RBL2, HDGFL3, WDTC1, COL3A1, LRP10, IDH3G, MPP2, NCAPD2, SLC41A3, ALCAM, SMARCC2, CC2D1A, LMNA, TAF1C, CSK, MOSPD3, FXYD7, SEPTIN7, GPAA1, COL4A2, NPEPL1, SRP14, DCAF13, PDIA6, CNTNAP1, UBA3, PHB2, ARHGAP32, HADHA, HNRNPD, CCNK, PPP4C, CPNE1, SPAG5, CLPTM1L, RPS10, SLC44A2, MARF1, BECN1, BSCL2, CALCOCO1, CIART, L1CAM, NARS1, CHKB, DIMT1, NUBP2, CRIP2, RAD50, ARHGEF2, REEP2, HIRIP3, CROCC, PELI1, ACVR2B, SSX2IP, H3-3B, ATXN2L, RSRP1, TCOF1, RNF126, ZNF711, DERPC, PITPNM1, RPS28, DTX3, GLT8D1, ATP1B2, AQR, SLC25A23, IFT172, RPL11, NDUFB10, TNRC6A, CHD7, TJAP1, MAPK15, AK2, LMTK3, METRN, ABCB6, HSPA9, RPS23, NABP2, MICAL1, ILK, GATAD2B, UNC119, ECH1, NICN1, IPO13, ATG3, FAM219B, TUBG1, MAP3K7, CLU, PHF1, MAP4, KMT2B, OSBPL9, CFAP36, CDK16, EIF1, CMTR1, NOSIP, CBY1, FANCG, RIOK3, TMEM91, NIT2, UCKL1, PRR14, HSPH1, THOC1, MIIP, DPM1, CIRBP, HSPA4, E2F4, PAFAH1B3, IFT20, PPP1R12C, TOP1, SUN2, PRPF40A, DDAH2, YIF1B, PCSK4, METTL5, TAF15, PWWP3A, WSB1, PMPCA, SRRM1, KIF5A, CELSR3, MARK2, MFN2, PIDD1, CUEDC2, ANO8, COMMD7, PLCB3, TCEA2, METTL26, PTPRA, RPL23, TUBGCP6, DPF1, RDX, MAF1, SLC2A4RG, IGF2R, BAX, GDI1, SSR4, PPME1, HTRA2, CCDC47, KDM6A, SH2B1, ITGB1, LZTFL1, RPLP2, UNC45A, PNKP, ATP13A2, BTAF1, HEXA, CAPRIN2, RC3H2, RRP1, RUNDC3A, RPS11, APBB3, EVL, SEPTIN9, RPSA, VPS37A, SPECC1L, PITRM1, PSMC5, UBTF, RBSN, ADAM17, DYNLL1, MRI1, SCFD1, TRIM45, EIF2B4, GCA, EIF5, GNL3, MORF4L1, AHCYL1, SUPT5H, AARS1, PSIP1, GPS1, COL18A1, FAN1, SSRP1, VCL, TWF2, YBX3, PTGES2, PRKCD, PRODH, SNX3, LPCAT4, TSPAN3, LAMA5, LUC7L, SRSF4, SLC44A1, SCARB2, CAPZB, SPSB3, RNASEH2C, ARPC4-TTLL3, NFS1, YWHAB, UCHL1, CTNNB1, FBXO11, THUMPD1, RAB7A, ADA2, USP5, METTL17, MFAP2, DDB2, TTYH1, PDCD6, KIF2A, AEBP1, QKI, GATAD2A, NDUFS3, PINK1, TPR, RPL41, TMEM132A, IDI1, CADM4, GGNBP2, HDAC10, FASTK, HYPK, RGS2, NDUFV1, THBS1, CSAD, DKC1, USP11, RHOT2, MYL6, ZNF76, CITED2, EIF5A, DDX1, PNISR, VEGFB, WDHD1, TRPC4, INPPL1, BABAM1, COQ8A, DRAP1, CNTROB, FBXW5, ARGLU1, SRSF10, SRRM2, DNAJC4, SLAIN2, CETN2, B2M, HDAC1, RUSC1, PFKM, MCM4, FBL, APEH, AKAP9, POLR2B, CTSA, TUBA1A, EPB41L2, MYEF2, GSK3A, PACS2, CEP170, PSMC4, ASL, KLC2, DELE1, NPDC1, HMGN2, GDPD2, WDR18, TPI1, TMEM141, CTSB, OTUD5, FDPS, NAE1, BTBD3, ARHGAP35, TYK2, DDX11, CEP350, DYNC1H1, SLC25A1, RPL35A, FAHD2A, OTX2, MAZ, PDS5A, PIAS3, SHF, SMPD4, SNX17, NEDD4L, ARHGDIA, ZSWIM7, BRSK1, PRKRA, UBE2T, NDUFB9, COL1A1, UVSSA, AP3D1, PRKAG1, NASP, PRMT2, SSBP3, LSS, ANKRD13B, RBM39, RSRC2, EFCAB14, RPS19, DUSP22, CPXM1, OTUB1, ZC3H14, RPS15, HDLBP, SKIC2, CERS2, SPTAN1, HES6, RPS3, FAM107A, CHD4, SCYL1, ING4, PIP5K1A, MED25, PDLIM7, ACO2, ZNF207, HSD17B4, SYVN1, IFITM2, NCKAP1, TUBGCP2, MRPL28, HK1, GNL1, AKT2, CIAO1, FIG4, SF3B1, NSMCE1, NDRG4, ZNF714, DDX39B, LLGL1, SCRIB, MTA2, DVL1, BNIP3, REPS1, SGTA, CNBP, ANKRD13D, WDR13, CCT8, SIRT6, MKRN2, EEF1A1, RHOA, SAT2, PHF21A, RAB24, GRK2, NOLC1, FARP1, MCM7, TUBB2B, LRPPRC, POLR3GL, SEC31B, TPP1, MVB12A, PKD1, HMGN3, STRN4, NARF, SHISA5, ANK2, NELFE, SULF2, SYMPK, TMEM259, SYNGAP1, GDI2, INTS11, TMTC4, CHERP, SETDB1, STMN1, ECI2, HES4, PIGH, RALY, WSB2, DENND5A, MAPK7, EME1, PELP1, CDK4, STARD3NL, GRINA, ECSIT, FN1, PPP5C, EIF3B, RFC5, SF3A2, NONO, PCBP2, EIF3D, DNMT1, GPI, CCDC14, NAA40, RAVER1, COPB2, TRAPPC4, PDGFC, UBXN11, FAM135A, ZSCAN18, PSMA3, NACA, P4HB, DHPS, PFDN5, XRCC3, HSPA5, CELSR2, PCCB, SUCLG1, HARS2, TCF25, FUS, DYNC2I2, RPL10, MMS19, WDR6, ATP6AP2, DDX39A, TMSB4X, NRBP1, ZC3H18, CHMP2B, HNRNPM, C8orf33, NPRL2, MACROH2A2, ERLIN2, DNAJB2, NSG1, STX10, DUS1L, SLC2A1, TUBB, TOP2A, MPDU1, RNF167, SH3BP2, FTSJ3, PSMD8, HNRNPH3, RIC8A, NPEPPS, BMS1, PHKG2, RPS9, AMPD2, BCKDHA, GLYR1, ZFAND1, EHMT1, SLC39A9, PTOV1, RPAIN, KIF5C, PIK3C2B, UBA52, GRAMD1A, MFF, AASS, NDUFA5, ATN1, RMC1, KDM5B, UGP2, RAB14, EML2, EIF2B5, HDAC6, PDCD2L, MEX3D, MAPK10, FLII, TTC3, YARS1, MTSS2, ACTB, ACSL3, SAFB2, PPP2R2A, KCNAB2, EWSR1, PTMS, CDCA3, ACAD9, CHMP1A, TRIP10, PPIB, RANBP3, WDR48, MCRIP1, EP400, MRPL23, TMX2, SAR1A, SPAG7, SBF1, KDM2B, PABPC1, DLL1, NOC2L, PPFIA4, ANAPC5, PRKACA, STAT3, CKB, CANT1, PMM1, GBF1, ELP1, NOP53, ARHGEF40, ATXN7L3, KHSRP, FASTKD4, RNF123, SLC7A6, TRMT1, JMJD7-PLA2G4B, NUB1, PRKCSH, KIAA1191, SHC1, CTNND1, NCAPH2, ARRDC1, FAM50A, TMEM208, CELF3, NKTR, INTS6L, RPLP0, LOXL3, UBC, DGAT1, ERCC5, HDGF, SLC2A3, IFT22, UQCRC1, NDUFS7, DMAP1, RPS24, RUVBL2, LPAR2, PRPF39, EIF3I, FASN, CELF5, CTSF, MBD1, BUD23, PSMD2, PIH1D1, RNASEH2A, APLP1, RSL1D1, CACNB3, TOX4, SH3GLB2, UNC13B, NSMF, KMT2C, KMT5C, MRPS21, PSRC1, POLL, HMGA1, RAD23A, PSMC1, HSPE1, DBNL, COPA, KPNB1, SMAD4, CIAO2B, SSBP4, AKR1B1, ZFPL1, HTT, TPPP3, TMEM147, KHDC4, ANXA6, PSMA4, SLC39A7, HNRNPC, SMARCB1, GOLGA2, RPS17, SHARPIN, COPZ1, USF2, TRAF4, PLEKHJ1, HNRNPA3, ZDHHC6, CDC37, ATP6V0B, ASPSCR1, FKBP10, NUCLEOLIN, TUT4, CCDC82, PLXNA3, CA14, EIF3G, TRA2A, RABGGTA, EMD, RHOC, EIF3M, SNX1, PAICS, FIBP, PTBP1, RNF220, RAD54L2, RBM25, CBARP, RNF44, ATP5PB, KIF5B, CNTN2, ANKRD11, CCT3, ULK3, FGFR1, TPM4, CCDC136, SRSF2, FLOT1, LONP1, DAXX, COASY, SSB, ISYNA1, LAS1L, ANKS1A, EIF4A1, SGSM3, GFUS, RPS21, STUB1, PKN1, EIF2D, BSG, DDX5, RPL29, STRIP1, TAF1D, CYB5D1, CCNJ, KIF22, MARCHF6, RPL31, UBXN1, ARHGEF25, LMF2, MVD, RPL15, RBPJ, PRKAG2, POGZ, PFN2, RPL13A, ADGRB2, ATG4B, USP34, FZR1, APEX1, PRR11, HINFP, TAF10, TSC2, POLK, MARS1, NAA10, TUBB6, DZIP3, NKIRAS2, SDK1, HNRNPDL, TTC9C, CDC16, SLC25A37, SART1, MATCAP1, CCDC183, EFS, ACTN1, INTS8, CCNG1, SRSF7, MAT2B, TMEM33, GTPBP4, MRPL55, ZFTRAF1, NEMF, PNN, FTH1, ARL6IP4, ILF3, PSMC3IP, KDM3A, PAF1, ENKD1, CNIH2, CCHCR1, GNB2, HIP1R, SANBR, NFE2L1, GET4, TMEM8B, MLX, TLE5, SNRPA1, POMT1, COL9A1, CDC42SE1, PPIG, KRTCAP2, OCEL1, DNAJC11, KMT2D, PPP2R2D, NPC1, XBP1, LEMD2, RCOR2, HGS, GNPTG, CCAR2, CD47, KATNB1, NELFCD, PPIL2, NXF1, MED1, PCDH18, UBQLN1, ZCCHC12, UBR1, SLC3A2, VPS28, GCOM1, DALRD3, CNOT12, RPS6, RETREG2, NAP1L4, MSL1, AKT1, TRIM2, RPS7, DDX41, SEC24C, NRBP2, LAMP1, GIGYF2, CUTA, FAM234A, GGA2, DDX23, CCNL2, TMEM94, SMPD2, TARDBP, PPP2R5D, PAX6, LARP1, PPIA, RPS15A, EPC1, NDUFS2, DCAF11, IFT43, GTF2H3, POLD2, RANBP1, CPT1C, P2RX4, RNF40, TINF2, CHCHD7, MAGED1, CLPP, MTHFD1, GLG1, HSPG2, ARHGAP33, DECR2, LAMTOR5, MUS81, ABHD16A, CCDC107, FBRSL1, LZTR1, DGKZ, KMT2E, EHMT2, SLC25A11, UQCRQ, APC2, MAST1, EIF6, LRP8, ZFP62, EIF3E, PSMA1, CNOT3, SETD5, PICALM, RND3, RPL14, TFG, BCL2L2-PABPN1, SMARCD3, BRD2, XAB2, OGT, SPG11, EPN2, RBM8A, QARS1, UBR2, ACP1, UBE2M, STK25, CSNK2A1, PCED1A, SUGT1, RGP1, PLXNB2, TMEM43, IMP4, PHF12, DHCR7, BCKDK, ITGB1BP1, RPS26, KTN1, ACAD11, SLC4A2, BAZ2A, B4GALNT4, HNRNPA2B1, CHCHD5, PRELID3B, ANP32E, CDCA7, DDX46, VLDLR, CAD, CTSD, TCF3, COMMD3, TOP3B, AGPS, MTR, SNRNP70, PLD3, NAT9, ATG9A, NIT1, CDC25B, PARP6, PTPRS, NME4, SMARCE1, NOL11, EEF1D, REX1BD, POP5, ACADM, ZBTB10, MSI1, RPS18, MED12, NFATC4, PQBP1, EXOC7, ZCRB1, RPL9, AGFG1, TMEM256, UBA5, DYNC1I2, PRPF3, CD99, UNC119B, PDHB, PPP2R1B, PIP4P1, RPS25, DNAJC7, MUTYH, GABARAP, BRAT1, ZYX, TTYH3, PA2G4, CNOT1, TRNAU1AP, HNRNPK, TACC3, MOV10, RABAC1, LAMB2, RASSF4, RPL17, SEPTIN3, CIMAP3, GSTK1, SRP54, RPL7A, HPS4, DAP3, UPF3A, ASAP3, ELMO2, ODC1, RHEB, HNRNPLL, MICU2, CLN3, AGRN, ACAA1, NOTCH1, MAST2, SLIT1, RPS12, MIA3, CRELD1, RPL27, UBE2Q1, GGH, CDC23, PSMB4, HSP90B1, TCF4, HAUS5, NRDC, ATP6AP1, DLG1, CCDC90B, UBE3A, ENTR1, CARS1, CCDC28B, PLCD1, SPPL2B, COIL, SNRNP200, UBXN6, OSGEP, KAT6B, PTPRM, GSTP1, WWP1, USP9Y, NOP56, MARK3, MED15, RPL28, GANAB, PTPRZ1, POLRMT, RELA, TFAP4, EEF1B2, STX4, TTC12, COL1A2, RNF214, CHD2, STK36, USP39, EIF4A2, TCTN3, CD46, MEIS3, PTPRN, G3BP2, TTLL3, PPP1CA, PRC1, ATG13, SMARCD1, CHMP2A, RPL4, CDON, SNRNP25, RWDD4, PCGF2, MAPK8IP2, COL6A1, PRRC2B, ADSL, DCTN1, GBA2, TFAP2A, CALM2, NUP62, UBL5, METTL23, MLLT10, TBC1D25, MKNK2, OCIAD1, MTF2, SERPING1, SET, ABCF1, GARS1, TSLIG2, INTS3, TATDN1, PLXNB1, HMGN1, HNRNPL, GTPBP2, R3HDM1, NUDC, CPSF7, TM7SF2, SUPT6H, RPS13, PRPF8, CIT, APBB1, NDUFAF3, RBBP4, EIF3F, VPS41, TUBB2A, IGF2BP2, TRO, ADAM9, ACTR6, CERS4, PTPRF, RBCK1, CTDNEP1, CCDC57, WDR5, CD82, WBP1, PLXNA1, TTLL12, PLRG1, MED17, TNFRSF10B, RHPN1, DDX24, RHOQ, SPEG, ATAD2, ZSWIM8, GTF2H4, ZNF692, DVL2, RALGDS, FPGS, ITGA7, HSP90AA1, P4HTM, DNAJB1, ROBO3, TTC14, DYNC1LI1, ATP5MK, CALR, PISD, HLA-C, CLK3, CELF2, METTL3, RPS27L, MPDZ, PIGO, IMPDH2, FLNB, ARF5, ADAR, FAM171A2, UBR5, INCENP, LRCH4, PLEKHG5, SUGP2, MATR3, ZWINT, FMN2, PHGDH, SRSF5, CIZ1, RBM5, TRIM28, OST4, RPL8, LTA4H, PLAGL1, PEX19, FXYD6-FXYD2, SPG7, DBN1, PER1, ZNF532, RBM6, TRAM1, SAFB, E4F1, ULK1, CPLANE1, C9orf78, SNX9, PPDPF, FXR1, PDZD4, HAX1, USP7, CHTF18, HSF1, CENPT, HYOU1, NUP93, ALG13, DDX3X, VDAC2, SRSF1, LIG3, RRP36, PLPPR3, XPO1, POMGNT1, TPT1, NAMPT, ROGDI, ZMIZ2, NUP88, NLK, SDC3, LRP1, NCKIPSD, ANXA5, GPX4, DDX3Y, IPO5, POLE3, BCL7C, UBA2, SCRN2, AIFM1, CEP95, HMGB1, FUBP1, NGDN, PSMD13, TMUB2, GMPPA, CTSL, EXOSC8, RPL18A, TCF7L1, CERCAM, CFAP276, COG4, XRCC1, RBBP7, CAMKV, VARS1, STOML2, ACTR3, MAGED2, CDK5RAP3, DDX54, NDUFA11, SUN1, ABCA2, NCOR2, BNIP3L, CD63, DPM2, EIF4B, ACADVL, DCXR, NOL8, GALT, CCDC24, PRRC2A, PBXIP1, SKIC3, BRD8, CAPN2, SLC25A3, IRF3, ANXA2, DVL3, SRSF11, FARSA, ELAC2, DPH1, RACK1, XPNPEP1, PREX1, BOC, POMT2, PTMA, KRI1, HADH, RPS16, MAP3K12, MADD, RERE, CDK11A, ALG9, TPM1, MAP2K2, TXNIP, DDX20, EPHB2, TNFRSF25, MAN2C1, TGOLN2, TNNT1, TBCD, MRPS24, CYTH2, SDF4, REC8, CUL7, PIGT, RNF181, YKT6, RAB34, CUEDC1, ASIC3, AUP1, CKAP5, CPSF1, ANKHD1, MACF1, GLA, TM9SF4, AMZ2, ALAD, JAG1, ALDOA, ENO2, COL4A5, SEC14L1, SELENOW, NEURL4, PLTP, STK24, RPL30, EXOSC9, EML3, CPAP, COQ8B, NDUFA10, MRPS18C, RPS20, PRMT5, ARPC3, PSME1, NELL2, MKRN1, NUP160, RPP21, TMA7, DENND6B, PAN2, MAPKAPK2, MAEA, DCTN2, APPL2, RPS2, TTC19, DHX38, DGCR2, MRPL20, UBA1, SEC16A, PRKCG, ILF2, HCFC1R1, YIPF3, H2AZ1, RPS8, CARD8, CADM3, ARL2, CPNE2, EFTUD2, RNF213, LARS1, SOD2, RPS4X, PDE9A, TMEM107, ZFYVE19, ARHGAP21, AZIN1, BDH2, GLUD1, DDB1, DDX47, SIRT2, BOLA3, AGAP3, MTCH1, TEFM, RPL37A, GAPDH, CCNB1, ARL8A, PRDX2, FAM168B, RAN, MGAT4B, HNRNPH1, BAIAP3, CWC15, POLR2E, EPHA7, ATF6B, STARD3, EIF4G1, GLYCTK, ZKSCAN1, MLF2, BHLHE40, RPL19, MTMR2, PAXX, UBE2D3, PHB1, CRAT, DMPK, SF1, CCDC88A, TRIOBP, ANKZF1, IFT88, SH3GL1, PRRT2, SMC1A, SELENOH, EZH2, CALM3, PABPC4, SARS1, TP53, GUK1, CYP51A1, RAD9A, IMPACT, KIF1A, CEP120, SMIM7, RPLP1, ATRX, NECAP1, ZNF226, NPM1, CSNK1G2, TMEM145, IFT140, ABCD4, DHRS1, TECR, EEF1G, SELENOS, WDR73, KIFC1, VCP, B4GALT3, DPY19L3, PDLIM4, IDH3B, TMEM205, HDGFL2, HSD17B10, HDAC9, NRP2, TPTEP2-CSNK1E, IFT122, PFKL, SPTBN2, TBC1D9B, PFKP, RPL18, HDAC5, KPNA2, LUC7L3, EEF2, CD151, LDAH, AAAS, RBM22, KAT8, OLFM2, COPS5, SORBS3, TAF6, CEP295, R3HDM4, AKAP8L, BTF3, MDK, B4GALT2, MAP7D1, CREB3, JTB, ABI2, ZFAND2B, TBC1D17, HNRNPA1, SLC75A1, NUCB1, MRPL52, GIT1, SAP130, TBCA, HSDL1, WDR54, HNRNPU, DDR1, SRPRA, MAT2A, FAT1, COMMD6, POLDIP2, DLG4, PIGS, UXT, MBD6, ARF1, C1orf174, ARIH2, CLK1, AMT, LDB1, ALS2, VAMP1, APTX, KDM6B, EDRF1, FURIN, RAB18, CASC3, RTN1, TUBA1B, ACAP3, RPL3, CHTOP, MTA1, STAT2, GMPR2, UBP1, DDIT4, NAGK, GPS2, TMEM179B, OS9, RPL5, CCS, TONSL, FLNA, ACTG1, KIF2C, GPC1, RPS27, TBCE, RPL24, PPIE, ATP1A3, BAG6, RFNG, HARS1, MLST8, STX16, CCNB2, HACL2, TIMELESS, RBMX, RPL21, PABPN1, PLEKHG2, P3H1, CARM1, PODXL, IARS1, MAPK12, UBXN4, TSPOAP1, IPO9, ATAT1, CLUH, KAT5, IDE, HINT1, APBB2, PTTG1, ABCF3, RPS27A, SHMT2, RPL10A, TDG, TIAL1, PCYT2, XPOT, PSMA2, RNF215, RPL34, AHCY, ACP2, CANX, MORF4L2, MAN1B1, MAD2L2, PPP1CB, TRAF7, RPL17-C18orf32, SNAPIN, PIN1, PTCH1, ETHE1, AP1G2, LTBP3, TMEM59L, PSME2, MPV17, USP15, PRP4K, DXO, ACTR1B, WDR19, NMT1, TMED9, NEDD8-MDP1, NUMA1, HMG20B, IFT27, GSS, EIF4G2, BAP1, AIP, JMJD8, SAPCD1, CCNY, SF3B2, G3BP1, RSL24D1, CREBZF, LENG8, SPATA7, TBC1D20
Column: leung_etal_sup_tables-s1-s9_ddad002.xlsx-Supplementary_Table_S5-rMATS-Unnamed_57
Caption: reads, allowing for both downstream differential gene expression and DTU analysis (Fig. 1B and **Supplementary Material, Table S1**)  Click here for additional data file

Paper: PMC10162432 (part 2 of 2)
